Paper: PMC7677141
Source: Rummagene, which extracts columns of genes from supplementary tables. Genes are given as human symbols even where the study used another organism, and not in the table's order.

Column: Data_Sheet_1.xlsx-Table_S2-Table_S2_qRT-PCR_primers_in_this_article
Caption: Sangon Biotech Co., Ltd. (Shanghai, China). Small interfering RNAs (siRNAs) overlapping circFAM188B junction sites (**Supplementary Table S1**)  Click here for additional data file
Genes (8): CCND2, MYOD1, CDK2, GAPDH, MYH6, MYOG, PCNA, CCND1
